Source: Rummagene, which extracts columns of genes from supplementary tables. Genes are given as human symbols even where the study used another organism, and not in the table's order.

Genes (11): APOC1, APOE, CDKN2B, DSC2, FN3KRP, GRN, NOTCH3, SKOR1, SPZ1, TMEM131L, TOMM40
Column: glab023_suppl_supplementary_materials.docx-1-Unnamed_1; glab023_suppl_supplementary_materials.docx-2-Unnamed_1
Caption: in this study is presented. For a more extensive description, please refer to the **Supplementary Material**  Click here for additional data file

Genes (8): ACP3, APOE, ARHGAP45, FN3KRP, GAR1, IRAK1BP1, PLXNB1, TMEM14A
Column: glab023_suppl_supplementary_materials.docx-6-Unnamed_0
Caption: in this study is presented. For a more extensive description, please refer to the **Supplementary Material**  Click here for additional data file

Paper: PMC8087267
